Paper: PMC12859711
Source: Rummagene, which extracts columns of genes from supplementary tables. Genes are given as human symbols even where the study used another organism, and not in the table's order.

Column: iovs-67-1-63.nxml-Table_2-Gene
Genes (20): ADM APOL1 C11orf96 C19orf53 CCDC9 CNTRL CXCL10 CXCL11 GJC2 HKDC1 HSPB7 ITPRIP KLHL26 MKRN2 MYCBPAP OGFR PRKD1 SMIM15 TXNDC17 XXYLT1

Column: iovs-67-1-63.nxml-Table_4-Gene
Genes (20): ADAMTS5 AZI2 BICD1 CCDC12 CPA4 CTSK IFNGR1 MCTP1 MYH13 MYH6 MYH7 PDGFRA PRSS1 RAD18 RHOQ RNF149 SORT1 TBK1 TBL1X TMEM98

Column: iovs-67-1-63_s003.xlsx-CTSKvsControl-Gene_Name
Genes (405): A2M ABAT ACAD8 ADAM9 ADAMTS5 ADM AGFG1 AGPAT5 AHSA1 ALDH3A1 ALG3 ANKRD27 AP1AR AP3S1 API5 APIP APOL1 APOL3 APOO ARFIP2 ASPH ATP5F1E ATP6AP2 ATRN AZI2 B3GALT2 BBIP1 BCAR1 BECN1 BHMT2 BICD1 BLOC1S1 BOD1L1 BORCS6 BRD4 BST2 C11orf96 C19orf53 C1QTNF3 C1orf122 C2orf76 C5orf15 CALCOCO1 CASP3 CASP7 CBL CBX1 CCDC12 CCDC85B CCDC88B CCDC9 CCNT1 CD14 CD276 CDK9 CEP41 CERCAM CHCHD7 CHD2 CKB CLTA CMPK2 CNTRL COA3 COG5 COL6A1 COPS7B COXFA4L3 CPA4 CPD CPE CRYAB CSF1 CSNK1D CTBP2 CTNNAL1 CTSK CTSS CXCL10 CXCL11 CYB5B DAP DBR1 DCTN6 DDX41 DDX52 DENND5A DERA DHCR24 DHRS11 DMXL2 DNAJC1 DNAJC17 DOCK10 DYNLT3 EDC3 EGFL7 EHD4 EI24 EIF2AK4 EIF2B4 EIF4EBP1 EML3 EPSTI1 ESS2 EXT2 F8A1 FAM120C FBXO6 FDX1 FGD4 FIG4 FKBP5 FKBP7 FKBP8 FN3K FN3KRP FOXRED1 FTSJ1 GALK1 GALK2 GAS1 GBP1 GBP2 GBP4 GBP5 GCH1 GEMIN8 GHR GJC2 GK GLIPR1 GMPR GNG5 GOLT1B GORASP2 GPKOW GPX3 GPX8 H1-0 H1-10 H1-4 H1-5 HABP4 HDGF HELZ2 HERC5 HINT3 HIP1R HKDC1 HMGN2 HMGN4 HNRNPAB HSPA1B HSPB7 HTATIP2 HTRA2 ICAM1 ICAM5 IFIH1 IFIT1 IFIT2 IFIT3 IFITM1 IFNGR1 IGFBP4 IGFBP6 IL6ST IQSEC3 IRF9 ISG15 ISG20 ITGB1 ITPRIP IWS1 JAGN1 JPT2 KCTD7 KIAA1217 KLHL26 KYNU LOXL3 LRCH4 LRRC40 LRRC41 LRRC57 LSM12 LSM14B LSM2 LZTS2 MAP1S MAP7D1 MAPK14 MAX MBP MCFD2 MCTP1 MED22 MESD MGLL MICAL1 MIF MINDY3 MIPEP MKLN1 MKRN2 MNAT1 MPV17 MRPL14 MRPL16 MRPL17 MRPL58 MRPL9 MRPS18A MSL1 MTM1 MVD MX1 MX2 MYCBPAP MYH13 MYH6 MYH7 N4BP1 NASP NAXE NBEA NCK1 NCK2 NDUFB11 NECTIN2 NEDD1 NFATC4 NFKB1 NIT2 NOP16 NR3C1 NT5C3A NUB1 NUDT4 NUDT4B NUDT9 NXNL1 OAS1 OASL OGFR ORC4 OVCA2 P4HA2 PAPSS1 PARS2 PCOLCE PDCD5 PDGFRA PDXK PEX19 PFKFB3 PGAM4 PGM2L1 PHLDB1 PI4K2A PICALM PIP5K1A PLAUR PLEKHA4 PLEKHF1 PLSCR4 POGZ POLR2B POP4 PPM1F PPP1R18 PRCC PREX1 PRKCI PRKD1 PRNP PRPS1 PRSS1 PTMA PTN PTPRK PTS PXN QPCTL RAB34 RAD18 RAE1 RALBP1 RASAL2 RBKS RBM10 RBM5 RBM8A RBMS1 RCN3 RCOR3 RECK RELA RHOQ RIPK1 RNF149 RNF25 RPIA RPL29 RPP25 RSAD2 RTF2 SCAF1 SCAF4 SCD5 SDC4 SDF2L1 SDF4 SELENOO SGCE SH3PXD2B SHPK SIRT5 SLC12A4 SLC15A3 SLC39A10 SLC4A7 SLC52A2 SLC6A6 SLIT2 SLK SMAD2 SMAD3 SMG6 SMIM15 SMOC2 SORT1 SPATS2L SPHK2 STARD13 STAT6 STRN STRN4 STX12 SUOX SUPT6H SURF6 TACC2 TBC1D1 TBC1D10B TBK1 TBL1X TECPR2 TFAM TFIP11 TIAL1 TINAGL1 TM7SF3 TMEM87A TMEM98 TMF1 TMTC3 TNFAIP2 TNFAIP3 TNFAIP8 TNPO3 TNS1 TOMM34 TP53INP2 TRADD TRAF1 TRAFD1 TRAPPC11 TRIM21 TRIM25 TRIM33 TRIM5 TSPAN6 TSPAN7 TTC9C TTLL12 TXNDC17 TXNL4B TYMP UBE2E1 UBE2F UBE2O ULBP3 USE1 USP4 VASN VAV2 VMA22 WARS1 WARS2 WDR11 WIPF2 WLS WTAP WWTR1 XXYLT1 ZC3H11A ZC3H18 ZC3HAV1 ZDHHC3 ZFP36L1 ZFP36L2 ZFYVE1 ZNF615
